Gene lists read by software from the paper's tables and supplementary files (Rummagene). Names were converted to human gene symbols, whatever the organism studied; row order is not kept.

Genes (5): NPY, PMCH, ELANE, BMP8B, GPSM1
Column: v1.xml-Table_2-Brain-Derived_Factors

Paper: PMC13744159
